Paper: PMC4741586
Source: Rummagene, which extracts columns of genes from supplementary tables. Genes are given as human symbols even where the study used another organism, and not in the table's order.

Column: oncotarget-06-31030-s003.xlsx-Sheet1-TF_symbol
Caption: obtained from 11 drug-sensitive and 15 drug-resistant patients with ovarian cancer (Figure 1C and **Data S2**)
Genes (830): AATF ADNP AEBP1 AFF1 AFF3 AFF4 AHCTF1 AHR ALX4 AR ARID3A ARID4A ARNT ARNT2 ASCL1 ASCL2 ATF1 ATF2 ATF3 ATF4 ATF5 ATF6 ATF7 ATOH1 BACH1 BACH2 BARX2 BATF BAZ1B BCL6 BLZF1 BMAL1 BMAL2 BNC1 BRD8 BRF1 BRPF1 BTAF1 BUD31 CAPN15 CBFA2T2 CBFA2T3 CBFB CBL CDX1 CDX2 CDX4 CEBPA CEBPB CEBPD CEBPE CEBPG CEBPZ CIITA CITED1 CITED2 CLOCK CNBP CNOT7 CNOT8 CREB1 CREB3 CREB3L1 CREB3L2 CREB5 CREBBP CREBL2 CREG1 CREM CRX CTBP1 CTBP2 CTCF CTNNB1 DAXX DBP DDIT3 DEK DENND4A DLX2 DLX4 DLX5 DLX6 DMTF1 DR1 DRAP1 DUX1 E2F1 E2F2 E2F3 E2F4 E2F5 E2F6 E2F8 E4F1 EDF1 EGR1 EGR2 EGR3 EGR4 ELF1 ELF2 ELF3 ELF4 ELF5 ELK1 ELK3 ELK4 EMX1 EMX2 EN1 EN2 ENO1 EP300 EPAS1 ERF ERG ESR1 ESR2 ESRRA ESRRB ESRRG ETS1 ETS2 ETV1 ETV3 ETV4 ETV5 ETV6 ETV7 EVX1 EWSR1 FEV FEZF2 FLI1 FOS FOSB FOSL1 FOSL2 FOXA1 FOXA2 FOXB1 FOXD1 FOXD3 FOXE1 FOXE3 FOXF1 FOXF2 FOXH1 FOXI1 FOXJ1 FOXJ2 FOXJ3 FOXK2 FOXL1 FOXM1 FOXN1 FOXP3 FUBP1 FUBP3 GAS7 GATA1 GATA2 GATA3 GATA4 GATA6 GATAD1 GATAD2A GBX2 GLI2 GLI3 GMEB1 GTF2IRD1 HAND1 HAND2 HBP1 HCFC1 HCLS1 HES1 HES2 HESX1 HEY1 HEY2 HEYL HHEX HIC1 HIF1A HIF3A HIRA HIVEP1 HIVEP2 HIVEP3 HLF HMBOX1 HMG20A HMG20B HMGA1 HMGA2 HMGB1 HMGB2 HMX1 HNF4A HNF4G HOXA1 HOXA10 HOXA11 HOXA2 HOXA3 HOXA4 HOXA5 HOXA6 HOXA7 HOXB13 HOXB2 HOXB5 HOXB6 HOXB7 HOXB8 HOXB9 HOXC10 HOXC11 HOXC5 HOXC6 HOXD1 HOXD10 HOXD11 HOXD12 HOXD13 HOXD3 HOXD9 HR HSF1 HSF2 HSF4 IKZF1 IKZF4 IKZF5 ILF2 INSM1 IRF1 IRF2 IRF3 IRF4 IRF5 IRF6 IRF7 IRF8 IRX4 IRX5 ISL1 JUN JUNB JUND KLF1 KLF10 KLF11 KLF12 KLF13 KLF15 KLF2 KLF3 KLF4 KLF5 KLF6 KLF7 KLF9 KMT2A KNTC1 KRABD4 LBX1 LHX2 LHX3 LHX5 LHX6 LMO1 LMO4 LMX1B LYL1 LZTFL1 LZTR1 LZTS1 MAF MAFB MAFF MAFG MAFK MAML3 MAX MAZ MBD1 MECP2 MEF2A MEF2C MEF2D MEIS1 MEIS2 MEOX1 MEOX2 MGA MITF MLLT10 MLX MLXIP MLXIPL MNT MSC MSRB2 MSX1 MSX2 MTA1 MTA2 MTF1 MXD1 MYB MYBL1 MYBL2 MYC MYCL MYCN MYF6 MYNN MYOD1 MYOG MYT1 MYT1L MZF1 NANOG NCOR1 NEUROD1 NEUROD2 NEUROG1 NEUROG3 NFAT5 NFATC1 NFATC3 NFATC4 NFE2 NFE2L1 NFE2L2 NFE2L3 NFIB NFIC NFIL3 NFIX NFKB1 NFKB2 NFRKB NFX1 NFYA NFYB NFYC NHLH1 NHLH2 NKRF NKX2-2 NKX2-5 NKX2-8 NKX3-1 NKX6-1 NOAZFP NOCT NOTCH2 NPAS2 NPAS3 NPAT NR0B1 NR0B2 NR1D2 NR1H2 NR1H3 NR1H4 NR1I2 NR1I3 NR2C1 NR2C2 NR2E1 NR2E3 NR2F1 NR2F2 NR2F6 NR3C1 NR3C2 NR4A1 NR4A2 NR4A3 NR5A1 NR5A2 NR6A1 NRF1 NRL OLIG2 ONECUT1 OVOL1 PAX1 PAX2 PAX3 PAX4 PAX6 PAX7 PAX8 PAX9 PBX1 PBX2 PBX3 PCGF2 PEG3 PFDN1 PGR PHF2 PHOX2A PHOX2B PHTF1 PHTF2 PITX1 PITX3 PKNOX1 PKNOX2 PLAG1 PLAGL1 PLAGL2 PML POU2F1 POU2F2 POU2F3 POU3F1 POU3F2 POU3F3 POU3F4 POU4F1 POU4F2 POU6F1 POU6F2 PPARA PPARD PPARG PRDM1 PRDM16 PRDM2 PREB PROP1 PRRX1 PRRX2 PTTG1 PURA RARA RARB RARG RAX RB1 RBL2 REL RELA RELB RERE REST REXO4 RFX1 RFX2 RFX3 RFX5 RFXANK RFXAP RLF RNF4 RORA RORB RORC RREB1 RUNX1 RUNX1T1 RUNX2 RUNX3 RXRA RXRB RXRG SALL1 SALL2 SATB1 SATB2 SCAND1 SCML1 SCML2 SHOX SHOX2 SIM2 SIX1 SIX2 SIX3 SIX5 SIX6 SLC26A3 SLC2A4RG SLC30A9 SMAD1 SMAD2 SMAD3 SMAD4 SMAD5 SMAD6 SMAD7 SMAD9 SMARCA4 SNAI1 SNAI2 SNAPC2 SNAPC4 SNAPC5 SOX1 SOX10 SOX11 SOX12 SOX13 SOX15 SOX17 SOX18 SOX2 SOX21 SOX3 SOX4 SOX5 SOX9 SP1 SP140 SP2 SP3 SP4 SPDEF SPI1 SPIB SREBF1 SREBF2 SRF ST18 STAT1 STAT2 STAT3 STAT4 STAT5A STAT5B STAT6 SUPT4H1 SUPT6H TAF1B TAF5L TAL1 TARDBP TBR1 TBX1 TBX10 TBX19 TBX2 TBX21 TBX3 TBX4 TBX5 TBX6 TBXT TCEAL1 TCF12 TCF15 TCF21 TCF25 TCF3 TCF4 TCF7 TCF7L1 TCF7L2 TCFL5 TEAD1 TEAD3 TEAD4 TEF TFAM TFAP2A TFAP2B TFAP2C TFAP4 TFCP2 TFCP2L1 TFDP1 TFDP2 TFDP3 TFE3 TFEB TFEC TGIF2 THRA THRB TLX1 TLX2 TP53 TP73 TRIM22 TRIM25 TRIM28 TRIM29 TRPS1 TSC22D1 TSC22D2 TSC22D3 TSC22D4 TULP4 TWIST1 UBN1 UBP1 USF2 VAV1 VAX2 VDR VENTX VEZF1 VPS72 VSX1 WT1 XBP1 YBX1 YBX3 YEATS4 YWHAE YWHAZ YY1 YY2 ZBTB16 ZBTB17 ZBTB18 ZBTB22 ZBTB25 ZBTB35 ZBTB38 ZBTB43 ZBTB6 ZBTB7A ZBTB7B ZFHX4 ZFP36L1 ZFP36L2 ZFP37 ZFP69B ZFX ZFY ZHX2 ZHX3 ZIC1 ZIM2 ZKSCAN1 ZKSCAN7 ZKSCAN8 ZMYM2 ZMYM3 ZMYM4 ZNF10 ZNF117 ZNF12 ZNF124 ZNF132 ZNF133 ZNF134 ZNF135 ZNF136 ZNF14 ZNF140 ZNF141 ZNF142 ZNF143 ZNF146 ZNF148 ZNF154 ZNF155 ZNF16 ZNF160 ZNF174 ZNF175 ZNF177 ZNF180 ZNF184 ZNF185 ZNF189 ZNF195 ZNF197 ZNF200 ZNF202 ZNF205 ZNF207 ZNF211 ZNF212 ZNF215 ZNF217 ZNF219 ZNF22 ZNF221 ZNF222 ZNF223 ZNF224 ZNF225 ZNF226 ZNF227 ZNF232 ZNF235 ZNF236 ZNF239 ZNF24 ZNF248 ZNF250 ZNF253 ZNF263 ZNF264 ZNF266 ZNF267 ZNF268 ZNF273 ZNF274 ZNF277 ZNF281 ZNF282 ZNF287 ZNF292 ZNF3 ZNF302 ZNF304 ZNF318 ZNF32 ZNF324 ZNF329 ZNF331 ZNF334 ZNF335 ZNF337 ZNF33B ZNF34 ZNF343 ZNF345 ZNF35 ZNF350 ZNF354A ZNF358 ZNF365 ZNF384 ZNF394 ZNF395 ZNF407 ZNF408 ZNF410 ZNF415 ZNF423 ZNF426 ZNF43 ZNF430 ZNF432 ZNF44 ZNF440 ZNF443 ZNF444 ZNF446 ZNF45 ZNF451 ZNF460 ZNF467 ZNF468 ZNF471 ZNF473 ZNF480 ZNF484 ZNF493 ZNF500 ZNF506 ZNF507 ZNF510 ZNF516 ZNF528 ZNF529 ZNF532 ZNF536 ZNF544 ZNF549 ZNF550 ZNF551 ZNF552 ZNF556 ZNF557 ZNF562 ZNF573 ZNF574 ZNF576 ZNF580 ZNF586 ZNF587 ZNF589 ZNF592 ZNF593 ZNF606 ZNF609 ZNF611 ZNF614 ZNF623 ZNF629 ZNF638 ZNF646 ZNF652 ZNF654 ZNF665 ZNF667 ZNF668 ZNF669 ZNF671 ZNF672 ZNF675 ZNF682 ZNF688 ZNF692 ZNF695 ZNF696 ZNF7 ZNF701 ZNF706 ZNF710 ZNF711 ZNF74 ZNF79 ZNF8 ZNF81 ZNF83 ZNF84 ZNF85 ZNF91 ZNF93 ZPR1 ZSCAN26 ZSCAN31 ZSCAN32 ZSCAN9
